Paper: PMC6200630
Gene lists read by software from the paper's tables and supplementary files (Rummagene). Names were converted to human gene symbols, whatever the organism studied; row order is not kept.

Column: v1.xml-Table_2-Gene_region
Genes (20): ARNT ASIP ATM CASP8 CCND1 HERC2 IRF4 MTAP MX2 MYH7B NCOA6 NID1 OCA2 PARP1 PIGU PLA2G6 SLC45A2 TERT TYR TYRP1
